Paper: PMC8927780
Source: Rummagene, which extracts columns of genes from supplementary tables. Genes are given as human symbols even where the study used another organism, and not in the table's order.

Column: fimmu-13-863703.nxml--Gene
Caption: the development of novel clinical diagnosis and treatment programs from an epigenetic perspective (See **Table 1**)  Relationship between T cell DNA methylation-related genes and rheumatoid arthritisTYK2PRKAR1BABCC4COMTMCF2LGALNT9C7orf50HDAC4NXNTBCDTMEM61JUNSTAT1PTENCD44T-betFoxp3CTLA4C6orf47AGPAT9DUSP22SLC25A13SNORA15C1orf106ZFP57ARSBLSM5HIST1H4DOR5A2C5orf32C16orf71C18orf19COL18A1BAT3PLD3HSPA12ASMAD7CD83HLA-DRB6HLA-DQA1HLA-EITIH3TCN2PRDM16SLC1A5KRASIFNGDNMT3aUBASH3ACD40LIL-32MRPL28ALBGATA3GATA3-AS1IL-6IL-6RMAGI2C11orf58POMZP3ZNF708CLEC2LTMEM9CCSFBRSL1PDHBMGMTDDOKLF6RDH12ALDH9A1ZC3H11AOAS2LOC100129716SLC38A8CAI2RPH3ALWDR27
Genes (69): FBRSL1, PLD3, HLA-DQA1, PRDM16, HLA-E, CTLA4, KLF6, MAGI2, SMAD7, MGMT, IL6R, TBX21, C6orf47, NXN, HDAC4, H4C4, DUSP22, SLC38A8, CD40LG, TYK2, PTEN, RPH3AL, INAVA, CYSTM1, CD83, TBCD, PRKAR1B, COMT, IL6, CD44, DDO, OR5A2, POMZP3, ABCC4, DNAAF8, SLC1A5, MIMS1, C11orf58, SLC25A13, HSPA12A, LSM5, GALNT9, ARSB, STAT1, CHLSN, BAG6, TCN2, JUN, CLEC2L, MRPL28, GATA3, TMEM61, COL18A1, TMEM9, ALB, ZNF708, WDR27, ALDH9A1, MCF2L, IFNG, RDH12, KRAS, ZFP57, ZC3H11A, OAS2, ITIH3, UBASH3A, PDHB, CCS
